Paper: PMC7851423 (part 4 of 4)
Source: Rummagene, which extracts columns of genes from supplementary tables. Genes are given as human symbols even where the study used another organism, and not in the table's order.

Column: mmc5.xlsx-normal_epithelial-Table_S4_The_TF-target_pairs_enriched_TF-binding_motifs_for_the_normal_epithelial_cells_and_the_five_molecular_subtypes
Genes (38): ATF3, ATF4, ATF6, BACH1, BCL11A, BCLAF1, CRX, EGR1, EHF, ELK4, ERG, ETV3, FOS, FOSB, FOXK1, HDAC2, IRF1, JUN, JUND, KDM5A, MEIS1, MYC, NF1, NR3C1, PBX3, POU5F1, RAD21, RBBP5, RUNX1, SPIB, STAT3, TAF1, TAF7, TF, TRPS1, UQCRB, XBP1, YBX1

Column: mmc5.xlsx-normal_epithelial-Unnamed_1
Genes (1248): A2M, AAK1, AASS, ABCA1, ABI2, ABL2, ACOT13, ACTB, ACTG1, ACTR2, ACTR3, ADAM9, ADAMTS9, ADAR, ADAT1, ADH5, ADIPOQ, ADSL, AHCTF1, AHCY, AHNAK, AK3, AKAP12, AKAP13, AKAP5, AKAP9, AKIP1, ALDOA, ALG1, ANAPC11, ANAPC16, ANAPC5, ANKRD11, ANKRD12, ANP32A, ANP32B, ANXA1, ANXA5, ANXA7, AP1S3, AP3M1, AP4E1, APC, APLP2, APOC1, APOD, APP, ARF1, ARGLU1, ARHGAP1, ARHGAP26, ARHGAP5, ARHGDIB, ARHGEF12, ARHGEF35, ARHGEF5, ARID1A, ARID5B, ARL4A, ARPC3, ARPP19, ARSA, AS3MT, ASB6, ASH1L, ATCAY, ATF3, ATF4, ATF6, ATM, ATOX1, ATP1A1, ATP5F1A, ATP5F1B, ATP5F1E, ATP5MC2, ATP5MC3, ATP5ME, ATP5MG, ATP5MJ, ATP5MK, ATP5PD, ATP5PF, ATP5PO, ATP6V0A2, ATP6V0B, ATP6V0E1, ATP6V1A, ATP6V1E1, ATP6V1F, ATP6V1G1, ATP7A, ATR, ATRX, BCAP31, BCL2L15, BCLAF1, BMP7, BOLA2, BOLA2B, BPTF, BRCA1, BRIP1, BRK1, BTF3, BTG2, BUB3, BZW1, BZW2, C12orf57, C15orf40, C19orf53, C1QBP, C1S, C1orf174, C9orf78, CA5B, CACYBP, CALD1, CALM2, CALR, CALU, CANX, CASP8AP2, CAST, CAVIN1, CBFA2T2, CBX3, CBX5, CC2D2A, CCDC152, CCL4, CCL5, CCN1, CCNG1, CCT2, CCT5, CCT7, CCT8, CD164, CD24, CD300LG, CD36, CD46, CD63, CD74, CD82, CDC123, CDC42, CDC45, CDH11, CDH23, CDK1, CFL1, CFLAR, CGNL1, CHCHD2, CHID1, CHMP1B, CHMP2A, CIAO1, CIAO2A, CIRBP, CISD1, CKS1B, CLK1, CLNS1A, CLTC, CLU, CMC2, CNBP, CNNM3, COL1A2, COL3A1, COL6A3, COMMD2, COMMD6, COPA, COPS2, COPS5, COPZ1, COX20, COX4I1, COX5A, COX5B, COX6A1, COX7A2, COX7A2L, COX7C, COX8A, COXFA4, CPE, CPT1A, CREBBP, CRX, CRYAB, CSAD, CSDE1, CSNK2B, CSRP1, CTNNA1, CTNNB1, CTNND1, CTSC, CTSK, CUTA, CXADR, CYCS, CYP4V2, CYP51A1, CYSTM1, DAB2, DAD1, DAP3, DBI, DBT, DCAF10, DCAF7, DDOST, DDT, DDX10, DDX17, DDX21, DDX3X, DDX46, DDX5, DEGS1, DENR, DFFA, DGUOK, DHX15, DHX9, DICER1, DIS3, DKC1, DMC1, DMD, DNAJB1, DNAJB6, DNAL1, DPP9, DPYD, DSG2, DSP, DST, DSTN, DSTYK, DUSP1, DYNC1I2, DYNLL1, DYNLT1, ECH1, EDF1, EEF1A1, EEF1B2, EEF1D, EEF1E1, EEF1G, EEF2, EEF2K, EGR1, EGR3, EHF, EID1, EIF1, EIF1AX, EIF1B, EIF2A, EIF2S3, EIF3A, EIF3B, EIF3C, EIF3D, EIF3E, EIF3F, EIF3G, EIF3H, EIF3K, EIF3L, EIF3M, EIF4A1, EIF4A2, EIF4B, EIF4G2, EIF5, EIF5A2, EIF5B, EIF6, ELK4, ELMOD1, ELOB, ELOC, EMP2, ENO1, ENY2, EPCIP, ERC1, ERG, ERGIC3, ERH, ESD, ETF1, ETFB, ETV3, EXD1, EXPH5, EZR, F11R, F8, FANCD2, FANCM, FAT1, FAT3, FBL, FBLIM1, FBLN1, FBXL18, FBXL20, FBXO27, FBXO45, FBXW2, FBXW7, FDPS, FGFR2, FH, FIS1, FKBP5, FLCN, FMN1, FOS, FOSB, FOXJ3, FTH1, FTL, GAB1, GABARAP, GABARAPL2, GARRE1, GATAD1, GDI2, GDPD1, GEMIN8, GFOD2, GGPS1, GHITM, GJA1, GJC1, GLTP, GLUL, GNAS, GNB4, GNE, GNL3L, GOLGA2, GOLGA3, GOLGA6L1, GOLGB1, GPI, GPR65, GPR82, GPRC6A, GPX4, GRB2, GREB1, GREM1, GRIN2A, GRIPAP1, GSN, GSTK1, GSTO1, GTF2A2, GTF2E1, GTPBP10, GTSF1, H1-2, H1-4, H2AC18, H2AC19, H2AZ1, H3-3B, HADHA, HAT1, HAUS3, HDLBP, HELZ, HIGD1A, HIGD2A, HINT1, HM13, HMBS, HMGB1, HMGB2, HMGN1, HMGN2, HNRNPA1, HNRNPA1L2, HNRNPA2B1, HNRNPA3, HNRNPAB, HNRNPC, HNRNPD, HNRNPF, HNRNPM, HNRNPR, HNRNPU, HPRT1, HSBP1, HSP90AA1, HSP90AB1, HSP90B1, HSPA1A, HSPA1B, HSPA5, HSPA8, HSPA9, HSPD1, HUWE1, ICA1L, IDO1, IDS, IER2, IFITM1, IFITM3, IGF1, IGF2R, IKBKB, IL12RB1, IL17RD, IL6ST, ILF3, IMMT, IMP3, IMPDH2, IQGAP1, IRF1, IRGQ, ITGA6, ITGB1, ITM2B, ITPRIPL2, JAK1, JMJD1C, JMJD6, JUN, JUNB, JUND, KARS1, KBTBD12, KCMF1, KCNJ10, KDM4C, KDM5A, KDM6A, KHDRBS1, KIF14, KIF1B, KIF3A, KIN, KIT, KPNA2, KPNA4, KPNA6, KREMEN1, KRT14, KRT8, KRTCAP2, KTN1, L1TD1, L2HGDH, LAIR1, LAMC2, LAPTM4A, LARS1, LCP1, LDHA, LDHB, LEPR, LEPROT, LETM1, LGALS3, LGMN, LIFR, LIMS1, LPP, LRP1, LRP6, LRPPRC, LRRC27, LRRC58, LRRFIP1, LRRK2, LRTOMT, LSM2, LSM3, LSM5, LSM6, LUC7L3, LYRM7, LYZ, MAB21L3, MACC1, MAD2L1, MAGOH, MALL, MAML2, MAP1LC3C, MAP3K1, MAP3K13, MAPK1IP1L, MATR3, MAVS, MBNL1, MBOAT1, MCFD2, MCL1, MCM7, MCTS1, MDC1, MDH1, MDH2, MDM2, MDM4, ME2, MED4, MEFV, METAP2, METTL21A, METTL2A, METTL5, METTL8, MGA, MGP, MGST3, MICOS10, MIF, MIGA1, MKKS, MMADHC, MMP7, MMS22L, MOCS3, MORF4L1, MPHOSPH8, MREG, MRO, MRPL13, MRPL14, MRPL16, MRPL18, MRPL20, MRPL21, MRPL22, MRPL24, MRPL30, MRPL33, MRPL40, MRPL47, MRPL51, MRPL52, MRPS16, MRPS18B, MRPS18C, MRPS21, MRPS23, MRPS24, MRPS33, MRPS7, MSH6, MSN, MT1E, MTCH2, MTDH, MTFMT, MTHFD1, MTPAP, MTPN, MTRFR, MUC16, MYC, MYEF2, MYL12B, MYL4, MYL6, N4BP2L2, NACA, NAE1, NAMPT, NAP1L1, NAP1L4, NARF, NARS1, NASP, NAV1, NBN, NCOA2, NCOA3, NCOR1, NDRG3, NDUFA1, NDUFA11, NDUFA12, NDUFA13, NDUFA5, NDUFAF4, NDUFB4, NDUFB6, NDUFB8, NDUFB9, NDUFC1, NDUFS5, NDUFS6, NDUFS7, NDUFS8, NDUFV1, NEDD4, NEDD8, NEDD9, NEK2, NEK8, NF1, NF2, NFE2L2, NFIB, NFKB1, NHP2, NIPBL, NKTR, NLRP12, NME1, NME2, NOL8, NOL9, NONO, NOP10, NOTCH2, NPC2, NPM1, NR3C1, NR3C2, NR4A1, NRG1, NSD1, NSD3, NT5DC3, NTRK2, NUCKS1, NUCLEOLIN, NUDC, NUMA1, NUP214, NUP98, NXN, OAZ1, OCIAD1, ODAPH, OGA, OGFOD1, OLA1, OPA3, OPHN1, ORAI2, ORC4, ORC6, OSBPL2, OST4, OSTC, OTUD3, OTUD4, PA2G4, PABIR3, PABPC1, PABPC4, PAFAH1B2, PAGE5, PAICS, PAPOLA, PARK7, PBX3, PCBP1, PCBP2, PCDH11Y, PCDHB9, PCM1, PCNP, PDAP1, PDCD10, PDE11A, PDE4DIP, PDE6A, PDE7A, PDGFRA, PDHA1, PDIA3, PDIA6, PDK3, PDLIM5, PDP2, PDSS2, PEA15, PEG3, PER2, PERP, PFDN5, PFN1, PGAM5, PGD, PGK1, PGM2L1, PHACTR4, PHAX, PHB1, PHC3, PHIP, PHPT1, PICALM, PIGR, PIK3C2A, PIK3R1, PJA2, PKHD1, PKP4, PLAGL1, PLCE1, PLEKHA5, PLEKHH1, PLEKHM3, PNMA2, PNN, PNPO, PNPT1, POGLUT3, POLQ, POLR1D, POLR1H, POLR2B, POLR2E, POLR2F, POLR2G, POLR2H, POLR2I, POLR2J, POLR2K, POLR2L, POMP, POPDC1, POU2AF1, POU5F1, PPA1, PPARGC1A, PPFIBP1, PPIA, PPIB, PPID, PPIE, PPIH, PPP1CB, PPP1R15A, PPP1R15B, PPP1R3B, PPP2R1B, PPP6C, PRAME, PRDM2, PRDX4, PRDX6, PRELID2, PRKAR1A, PRKCB, PRKDC, PRKN, PRKX, PRLR, PROX1, PRP4K, PRPF40A, PRRC2C, PSMA1, PSMA2, PSMA3, PSMA5, PSMA6, PSMB1, PSMB2, PSMB3, PSMB4, PSMB5, PSMB6, PSMB7, PSMC1, PSMC3, PSMC5, PSMC6, PSMD13, PSMD14, PSMD6, PSMD7, PSMD8, PSME1, PSME2, PSMF1, PSTPIP2, PTGES3, PTMA, PTPN14, PTPRD, PUM2, PURB, QPCTL, RAB11A, RAB18, RAB21, RAB33B, RAB36, RAB3B, RAB5B, RABL3, RAC1, RAD21, RAD23B, RAN, RANBP1, RARRES2, RARS1, RBBP5, RBBP7, RBIS, RBL1, RBM3, RBM34, RBM41, RBM48, RBM8A, RBMS2, RBPJ, RBX1, RCAN1, REEP5, RELN, RFC1, RFC2, RFESD, RGPD2, RGPD5, RHOA, RHOC, RHOF, RLIM, RNF139, RNF14, RNF181, RNF207, RNF41, RNF7, RNPS1, ROBO1, ROS1, RPF2, RPL10, RPL10A, RPL11, RPL12, RPL13A, RPL14, RPL15, RPL17, RPL18, RPL18A, RPL19, RPL22, RPL22L1, RPL23, RPL23A, RPL26, RPL27, RPL28, RPL29, RPL3, RPL30, RPL31, RPL32, RPL34, RPL35, RPL35A, RPL36, RPL36A, RPL36AL, RPL37, RPL37A, RPL39, RPL4, RPL41, RPL5, RPL6, RPL7, RPL7L1, RPL8, RPLP1, RPLP2, RPP21, RPS10, RPS11, RPS12, RPS13, RPS14, RPS15, RPS15A, RPS16, RPS17, RPS18, RPS19, RPS2, RPS20, RPS21, RPS23, RPS24, RPS25, RPS26, RPS27, RPS27A, RPS27L, RPS28, RPS29, RPS3, RPS3A, RPS4X, RPS5, RPS6, RPS6KA3, RPS7, RPS8, RPS9, RPSA, RRM2, RRP15, RSL1D1, RSL24D1, RTN4, RTRAF, RUNDC1, RUNX1, RUNX1T1, S100A13, S100A4, S1PR2, SAA2, SAP18, SAR1A, SAR1B, SARNP, SAT1, SCAF11, SCAI, SCD, SDHB, SDHD, SEC13, SEC31A, SEC61B, SEC61G, SEC62, SEC63, SELENOK, SELENOP, SELENOT, SEPTIN7, SERBP1, SERINC1, SET, SETBP1, SETD2, SF1, SF3A3, SF3B1, SF3B3, SF3B5, SFPQ, SFRP1, SGSM1, SH3BGRL, SH3BP2, SHISA9, SHROOM1, SIX4, SKA1, SLC24A4, SLC25A15, SLC25A5, SLC26A4, SLC31A1, SLC35E3, SLC38A2, SLC4A1, SLC5A5, SLC7A14, SLIRP, SLPI, SLU7, SMAD5, SMARCA2, SMC1A, SMC3, SMC5, SMG1, SMIM26, SMU1, SNRNP200, SNRPD1, SNRPD2, SNRPF, SNRPG, SOD2, SOX4, SPARC, SPAST, SPCS3, SPECC1, SPEN, SPN, SPRED1, SPRY4, SPTBN1, SQSTM1, SREK1IP1, SRGN, SRP14, SRP19, SRP72, SRP9, SRRM1, SRRM2, SRSF10, SRSF2, SRSF3, SRSF5, SRSF6, SRSF7, SS18, SSB, SSBP1, SSR1, SSR2, SSR3, STAC2, STAG2, STAT3, STAT5A, STEAP2, STEEP1, STK4, STMN1, STMP1, STOM, STOML2, STX16, STYX, SUB1, SUCLG1, SULF1, SUPT16H, SV2B, SYNCRIP, SYNE2, SYNJ2BP, TADA2B, TADA3, TAF1, TAF15, TAF1L, TAF7, TAF8, TAF9, TALDO1, TAP2, TARS1, TATDN3, TAX1BP1, TBC1D15, TBC1D24, TBCA, TBCCD1, TCP1, TECR, TENT5C, TERF1, TET2, TFDP2, TFPI, TGOLN2, THRAP3, TIMM13, TIMM17A, TIMM8B, TIMP1, TIPE1, TJP1, TLCD2, TM7SF3, TM9SF3, TMBIM4, TMBIM6, TMCO1, TMED10, TMEM14B, TMEM167A, TMEM208, TMEM209, TMEM212, TMEM219, TMEM236, TMEM33, TMEM41B, TMEM50A, TMEM59, TMPO, TMSB10, TMSB4X, TMX1, TMX2, TNFSF10, TOMM20, TOMM7, TOP2B, TOR1AIP2, TP53BP1, TPM1, TPM3, TPM4, TPMT, TPR, TPRKB, TPT1, TRA2B, TRAF3IP2, TRAPPC2, TRAPPC4, TRIM33, TRIP11, TRPM7, TRPS1, TRPV1, TSC22D1, TTC3, TTC39C, TUBB, TUBB4B, TUBD1, TUFM, TXN, TXN2, TXNDC17, TXNIP, U2SURP, UBA52, UBAP1, UBB, UBC, UBE2D3, UBE2G2, UBE2L3, UBE2V1, UBL5, UBN2, UBR5, UFC1, UFD1, UGGT1, UPK1B, UQCR10, UQCR11, UQCRB, UQCRC1, UQCRFS1, UQCRH, UQCRQ, USP33, USP54, USP9X, UTP23, UXT, VAMP8, VAPA, VCAN, VCL, VDAC1, VHL, VMA21, VPS13C, VPS53, VSIG1, VSTM4, WAC, WASF2, WDR45, WDR55, WDR83OS, WNT7B, WSB1, WWTR1, XAGE1B, XBP1, XIAP, XPNPEP3, XPO1, XPR1, XRCC2, XRCC5, XRCC6, YBX1, YES1, YWHAB, YWHAE, YWHAQ, YWHAZ, YY1AP1, ZBTB8A, ZC3H12D, ZC3H15, ZC3HAV1, ZCCHC17, ZCCHC4, ZEB1, ZEB2, ZFP14, ZFP36, ZFP36L1, ZFP36L2, ZKSCAN3, ZMAT3, ZMYM5, ZNF160, ZNF250, ZNF264, ZNF347, ZNF483, ZNF526, ZNF527, ZNF528, ZNF555, ZNF562, ZNF655, ZNF665, ZNF677, ZNF805, ZNFX1, ZNHIT1, ZNHIT3, ZRANB2, ZSCAN12

Column: mmc3.xlsx-p_value-Unnamed_4
Caption: python CellPhoneDB package was used to analyze the ligand-receptor interaction in different cell types (**Table S2**)  Table S2. The p values of the ligand-receptor pairs in different cell-cell interactions
Genes (480): ACE2, ACVR2A, ADCYAP1, ADIPOQ, ADM, ADORA1, ADORA2A, ADORA2B, ADORA3, ADRB2, AGRP, AGT, ALOX5, ANGPT2, ANXA1, APLNR, APP, ARTN, ASGR2, AVP, AXL, BDNF, BMP10, BMP2, BMP7, BMP8B, BTC, BTLA, C3, C5, C5AR1, CADM1, CADM3, CALCA, CALCB, CALCR, CCK, CCL11, CCL16, CCL2, CCL21, CCL22, CCL24, CCL25, CCL3, CCL3L1, CCL3L3, CCL4, CCL4L2, CCL5, CCN6, CCR1, CCR10, CCR2, CCR3, CCR4, CCR5, CCR6, CCR7, CCR8, CCRL2, CD160, CD1D, CD2, CD200, CD27, CD28, CD40, CD40LG, CD44, CD46, CD47, CD48, CD52, CD6, CD70, CD72, CD74, CD80, CD8A, CD99, CDH1, CEACAM1, CEACAM5, CEACAM6, CEACAM8, CGA, CHRNA7, CLEC2B, CMKLR1, CMKLR2, CNR2, COL10A1, COL11A1, COL11A2, COL12A1, COL13A1, COL14A1, COL15A1, COL16A1, COL17A1, COL18A1, COL19A1, COL1A1, COL1A2, COL20A1, COL21A1, COL22A1, COL24A1, COL26A1, COL27A1, COL28A1, COL2A1, COL3A1, COL4A1, COL4A2, COL4A3, COL4A4, COL4A5, COL4A6, COL5A1, COL5A2, COL5A3, COL6A1, COL6A2, COL6A3, COL6A5, COL6A6, COL7A1, COL8A1, COL8A2, COL9A1, COL9A2, COL9A3, COPA, CORT, CRHR2, CRTAM, CSF1, CSF1R, CSF2, CSF3, CSPG4, CTLA4, CX3CR1, CXADR, CXCL1, CXCL10, CXCL11, CXCL12, CXCL13, CXCL17, CXCL2, CXCL3, CXCR1, CXCR2, CXCR3, CXCR6, DLK1, DLL1, DLL3, DLL4, DPP4, DSC1, DSC2, DSG1, DSG2, EDA, EDN2, EFNA1, EFNA2, EFNA3, EFNA4, EFNA5, EFNB2, EGF, EGFR, EPHA1, EPHA2, EPHA3, EPHA4, EPHA8, EPHB1, EPHB2, EPHB3, EPHB4, EPHB6, EPO, EPOR, ERBB3, ERBB4, EREG, ESAM, F10, F11R, F2, FAM3C, FAS, FBN1, FCER2, FCGR2A, FFAR2, FGF1, FGF10, FGF17, FGF18, FGF19, FGF2, FGF4, FGF5, FGF7, FGFR1, FGFR2, FGFR3, FGFR4, FLT1, FLT3, FLT4, FN1, FPR2, FPR3, FSHB, FZD6, FZD7, FZD9, GAL, GALR1, GALR2, GALR3, GAST, GCG, GDF1, GDF11, GDF9, GDNF, GFRAL, GH1, GH2, GHRH, GHSR, GLP2R, GLRA2, GNRH1, GNRH2, GP1BA, GPHA2, GPR19, GPR25, GPR37, GPR37L1, GPR75, GRIN2A, GRIN2B, GRIN2D, GRN, GRP, GUCY2C, HCRT, HGF, HLA-A, HLA-B, HLA-C, HLA-DPA1, HLA-DPB1, HLA-DQB2, HLA-DRB1, HLA-E, HLA-F, HLA-G, IAPP, ICAM1, ICAM2, ICAM3, ICAM4, ICOSLG, IDE, IFNA1, IFNA10, IFNA13, IFNA14, IFNA16, IFNA17, IFNA2, IFNA21, IFNA4, IFNA5, IFNA6, IFNA7, IFNA8, IFNB1, IFNE, IFNG, IFNK, IFNL1, IFNL2, IFNL3, IFNW1, IGF1, IGF2, IGFL1, IGFL2, IL13, IL15, IL16, IL1B, IL4, IL6, INHA, INHBC, INHBE, INSL3, JAG1, JAM2, JAM3, KDR, KIR2DL3, KIT, KLRB1, KLRF2, KLRG2, KNG1, L1CAM, LAIR1, LAMA3, LAMC1, LAMP1, LEFTY1, LEFTY2, LEP, LGALS9, LGR4, LGR5, LILRA4, LRP5, LRP6, LTA, LTBR, MADCAM1, MDK, MERTK, MET, MIF, MMP2, MST1, MSTN, MTNR1B, NAMPT, NCAM1, NCR3, NGF, NGFR, NMU, NOTCH1, NOTCH2, NOTCH3, NOTCH4, NPBWR1, NPPA, NPR1, NPR2, NPR3, NRG1, NRG2, NRG3, NRP1, NRP2, NTF3, NTF4, NTRK1, NTSR1, OMD, OXT, PDCD1, PDGFA, PDGFB, PDGFRA, PDGFRB, PECAM1, PF4, PGRMC2, PLA2G2A, PLAUR, PLD2, PLXNB1, PLXNB2, PLXNC1, PMCH, PODXL, POMC, PRL, PROKR1, PROKR2, PROS1, PTGER3, PTGIR, PTHLH, PTN, PTPRC, PVR, PYY, QRFP, RLN1, RLN2, RLN3, ROS1, RSPO1, RSPO2, RSPO3, RSPO4, RXFP2, RXFP4, RYK, SAA1, SCGB3A1, SCT, SELE, SELL, SELP, SEMA3E, SEMA4A, SEMA5A, SEMA7A, SIRPA, SPN, SPP1, TBXA2R, TEK, TFF1, TFRC, TG, TGFB1, TGFB2, TGFB3, THBS1, THPO, THY1, TIMP1, TNC, TNF, TNFRSF10A, TNFRSF10B, TNFRSF10C, TNFRSF11B, TNFRSF13B, TNFRSF13C, TNFRSF17, TNFRSF1A, TNFRSF1B, TNFRSF6B, TNFRSF8, TNFSF10, TNFSF11, TNFSF12, TNFSF13, TNFSF14, TNFSF15, TNFSF18, TNFSF4, TNFSF9, TRH, TSHB, TTR, TYRO3, UCN, VCAM1, VEGFA, VGF, VIP, VTN, VWF, WNT1, WNT2, WNT2B, WNT3, WNT3A, WNT4, WNT5A, WNT7A, WNT7B, XCR1

Column: mmc3.xlsx-p_value-Unnamed_5
Genes (492): ACVR2B, ADCYAP1R1, ADIPOQ, ADM, ADM2, ADRB2, AGER, AGTR1, AIMP1, ALB, ALCAM, ALK, ALOX5AP, ANGPT1, ANGPT4, ANTXR1, APLN, APP, AREG, ARF1, ASGR1, AVPR1A, AVPR1B, AVPR2, AXL, BAG6, BDKRB1, BDNF, BMP10, BMP15, BMP2, BMP3, BMP4, BMP5, BMP6, BMP7, BMP8A, BMPR1A, BST2, BTC, C3AR1, C5AR1, C5AR2, CADM1, CADM4, CALCR, CAMP, CCKBR, CCL11, CCL13, CCL14, CCL17, CCL18, CCL19, CCL20, CCL23, CCL26, CCL27, CCL28, CCL4L2, CCL5, CCL7, CCL8, CCR1, CCR10, CCR2, CCR3, CCR4, CCR5, CCR7, CCR8, CCR9, CD177, CD1D, CD200R1, CD209, CD22, CD226, CD24, CD244, CD274, CD34, CD36, CD38, CD40LG, CD44, CD47, CD58, CD70, CD80, CD83, CD86, CD96, CEACAM1, CEACAM5, CEACAM6, CEACAM8, CELSR2, CELSR3, CKLF, CLCF1, CLEC2A, CLEC2D, CLEC4M, CNR2, CNTF, COLEC12, COPA, CR2, CRHR2, CRIPTO, CSF1, CSF1R, CSF2, CSF3, CSF3R, CX3CL1, CXCL12, CXCL16, CXCL5, CXCL6, CXCL9, CXCR1, CXCR2, CXCR3, CXCR4, CXCR5, DAG1, DDR1, DLK1, DLL3, DLL4, DPP4, DSC1, DSC2, DSC3, DSG2, EDA2R, EDAR, EDNRA, EFNA3, EFNA4, EFNA5, EFNB1, EFNB2, EFNB3, EGF, EGFR, ENHO, ENTPD1, EPB41L1, EPGN, EPHA1, EPHA2, EPHA3, EPHA4, EPHA5, EPHA6, EPHA7, EPHA8, EPHB1, EPHB2, EPHB3, EPHB4, EPOR, ERBB3, ERBB4, ESAM, F11R, FAM3B, FAM3C, FAS, FASLG, FCRL4, FGF5, FGF7, FGF8, FGF9, FGFR1, FGFR2, FGFR3, FGFR4, FGFRL1, FLT1, FLT3LG, FLT4, FPR1, FPR2, FPR3, FSHR, FZD1, FZD10, FZD2, FZD3, FZD4, FZD5, FZD8, GAL, GALP, GALR1, GAS6, GCG, GCGR, GDF1, GDF10, GDF11, GDF15, GDF2, GDF3, GDF5, GDF6, GDF7, GDNF, GHR, GHRL, GHSR, GLG1, GNRHR, GPI, GPR101, GPR151, GPR152, GPR35, GPRC5B, GPRC5D, GRIN2B, GRIN2C, GRN, GRPR, GUCA2B, HAVCR2, HBEGF, HCRTR1, HCRTR2, HEBP1, HGF, HLA-E, HRH1, HRH4, HTR4, ICOS, IDE, IFNL3, IGF1R, IGF2R, IGFLR1, IL10, IL11, IL13, IL13RA2, IL15, IL15RA, IL16, IL17A, IL17C, IL17F, IL18, IL19, IL1A, IL1B, IL1RN, IL2, IL20, IL21, IL22, IL24, IL25, IL26, IL3, IL33, IL34, IL36A, IL36B, IL36G, IL36RN, IL37, IL38, IL4, IL5, IL6, IL7, IL9, INHBA, INHBB, INHBC, INHBE, INSL3, ITGAL, JAG1, JAG2, JAM3, KDR, KIR2DL1, KIR2DL3, KIR3DL1, KIR3DL2, KITLG, KL, KLRC1, KLRC2, KLRF1, KLRG1, KLRK1, L1CAM, LCK, LDLR, LEAP2, LEPR, LGR4, LGR6, LIF, LILRB1, LILRB2, LILRB4, LRP1, LSR, LTB, LTBR, MARCO, MC1R, MC2R, MC4R, MC5R, MCHR1, MCHR2, MET, MICA, MICB, MIF, MPL, MRC1, MRC2, MRGPRX2, MS4A4A, MST1R, MSTN, NAMPT, NCAM1, NCR3LG1, NETO2, NGFR, NMUR1, NMUR2, NODAL, NOTCH1, NOTCH2, NOTCH3, NOTCH4, NPB, NPPC, NPR1, NPR2, NPR3, NPW, NPY1R, NPY2R, NPY4R, NPY5R, NRG1, NRG4, NTF3, NTF4, NTRK1, NTRK2, NTRK3, NTS, OGN, OSM, OSTN, OXTR, P2RY6, PDCD1LG2, PDGFC, PDGFD, PDGFRA, PDGFRB, PGF, PILRA, PLAUR, PLXNB3, PLXND1, PRL, PRLR, PROK2, PROKR2, PSAP, PTGER4, PTH1R, PTH2R, PTN, PTPRK, PTPRR, PTPRS, PTPRZ1, QRFPR, RAET1E, RAET1G, RAET1L, RARRES2, RETN, RIPK1, RLN3, ROR1, ROR2, RPS19, RSPO1, RSPO2, RSPO3, RSPO4, RXFP1, RXFP2, RXFP3, RYK, SCGB3A1, SELE, SELL, SELPLG, SEMA3A, SEMA3C, SEMA3F, SEMA4C, SEMA4D, SEMA4G, SEMA6D, SEMA7A, SIGLEC1, SIGLEC10, SIRPA, SIRPG, SLAMF1, SLC1A5, SLC7A1, SLURP1, SMO, SORL1, SORT1, SPN, SSTR1, SSTR4, TEK, TGFA, TGFB1, TGFBR3, TIGIT, TMEM219, TNF, TNFRSF10D, TNFRSF11A, TNFRSF12A, TNFRSF14, TNFRSF17, TNFRSF18, TNFRSF1A, TNFRSF1B, TNFRSF25, TNFRSF4, TNFRSF6B, TNFRSF9, TNFSF10, TNFSF11, TNFSF13, TNFSF13B, TNFSF8, TNFSF9, TRHR, TSHB, TSHR, TYRO3, UCN2, UCN3, ULBP1, ULBP2, ULBP3, VEGFA, VEGFB, VEGFC, VIPR1, VIPR2, VSTM1, WNT1, WNT11, WNT2, WNT3, WNT3A, WNT4, WNT5A, WNT5B, WNT7A, XCL1, XCL2, XPR1, YARS1
